Gene lists read by software from the paper's tables and supplementary files (Rummagene). Names were converted to human gene symbols, whatever the organism studied; row order is not kept.

Genes (2450): A2M, ABCA1, ABCB1, ABCB5, ABCC1, ABCC3, ABCC4, ABHD18, ABHD2, ABHD3, ABI1, ABLIM1, ABR, ABTB2, ACACB, ACBD3, ACER3, ACOXL, ACP5, ACSL1, ACSL3, ACSL4, ACTB, ACTG1, ACTN1, ACTN4, ADAM10, ADAM12, ADAM17, ADAM19, ADAM28, ADAM9, ADAMTS12, ADAMTS18, ADAMTS6, ADAMTS9, ADAMTSL1, ADAR, ADCY3, ADCY9, ADD1, ADGRB3, ADGRD1, ADGRE2, ADGRE5, ADGRF5, ADGRL2, ADGRV1, ADH1B, ADH5, ADIPOR2, ADK, ADM, AEBP1, AFAP1, AFF1, AFF2, AFF3, AFF4, AGER, AGO3, AGR2, AGR3, AGRN, AGTPBP1, AHI1, AHNAK, AHR, AIF1, AKAP13, AKAP6, AKIRIN2, AKT3, ALCAM, ALDH1A1, ALDH1A2, ALDH2, ALDH3A2, ALDH7A1, ALDOA, ALOX15B, ALOX5, ALOX5AP, AMOTL1, ANGPTL4, ANK2, ANK3, ANKHD1, ANKIB1, ANKRD10, ANKRD11, ANKRD17, ANKRD28, ANKRD29, ANKRD36, ANKRD44, ANKS1A, ANO1, ANO6, ANP32B, ANPEP, ANTXR1, ANTXR2, ANXA1, ANXA11, ANXA2, ANXA5, ANXA8, ANXA8L1, AOAH, AOC3, AOPEP, AP1S2, AP2A2, AP2B1, AP2M1, AP2S1, AP3S1, APBA2, APBB2, APC, APLN, APLP2, APOBEC3C, APOC1, APOE, APOLD1, APOO, APP, APRT, AQP3, AREG, ARFGAP3, ARFGEF2, ARGLU1, ARHGAP10, ARHGAP15, ARHGAP23, ARHGAP24, ARHGAP25, ARHGAP26, ARHGAP29, ARHGAP5, ARHGAP6, ARHGDIB, ARHGEF12, ARHGEF2, ARHGEF3, ARID1B, ARID4B, ARID5B, ARIH1, ARL10, ARL15, ARL4A, ARL5A, ARL6IP5, ARL8B, ARMC9, ARMH1, ARMH4, ARPC2, ARPC4, ARPC5, ARRDC3, ASAH1, ASAP1, ASAP2, ASH1L, ASPH, ASPN, ASXL1, ATF4, ATF6, ATF7-NPFF, ATF7IP, ATG10, ATG3, ATG7, ATL2, ATOH8, ATOSA, ATP10A, ATP11A, ATP13A3, ATP13A4, ATP1A1, ATP1B1, ATP1B3, ATP2A2, ATP2B1, ATP2B4, ATP2C1, ATP5F1A, ATP5F1D, ATP5F1E, ATP5MC1, ATP5MC2, ATP5MC3, ATP5ME, ATP5MG, ATP5MJ, ATP5MK, ATP6V0A1, ATP6V0A2, ATP6V0E1, ATP6V1F, ATP6V1G1, ATP8A1, ATP8B4, ATP9B, ATXN1, ATXN2, ATXN7, AUTS2, AVPR1A, AZIN1, B2M, B4GALT1, B4GALT5, BABAM2, BACE2, BAD, BAG1, BAIAP2, BAIAP2L1, BASP1, BATF, BAX, BAZ1A, BBLN, BCAM, BCAP31, BCAS3, BCAS4, BCAT1, BCL2, BCL2A1, BCL2L1, BCLAF1, BEX3, BGN, BHLHE40, BICC1, BICDL1, BID, BLVRB, BMAL1, BMP2K, BMP6, BMPR1B, BNC2, BOLA2B, BORCS5, BPGM, BPIFB1, BRAF, BRD4, BSDC1, BSG, BST2, BTAF1, BTBD7, BTBD9, BTF3, BTG2, BTK, BZW1, BZW2, C11orf58, C12orf60, C12orf75, C18orf32, C1QA, C1QB, C1QC, C1QTNF1, C1R, C1orf162, C1orf21, C2orf68, C4B, C5AR1, C6orf132, C9, CACHD1, CACNA1C, CACNA2D1, CACNA2D3, CADM1, CADPS2, CALCOCO2, CALD1, CALM1, CAMK1D, CAMK2D, CAMTA1, CAPG, CAPN13, CAPZA1, CAPZB, CARD11, CARD16, CARMIL1, CASK, CAST, CATSPERB, CAVIN1, CAVIN2, CAVIN3, CBFB, CBLB, CBX5, CBX6, CCBE1, CCDC12, CCDC146, CCDC186, CCDC200, CCDC3, CCDC30, CCDC6, CCDC80, CCDC85B, CCDC91, CCL17, CCL18, CCL5, CCN1, CCN2, CCN5, CCND1, CCND2, CCND3, CCNH, CCNI, CCNY, CCSER1, CD14, CD177, CD1A, CD1C, CD207, CD24, CD248, CD34, CD36, CD37, CD38, CD3D, CD3E, CD4, CD44, CD47, CD52, CD53, CD58, CD59, CD63, CD69, CD7, CD74, CD79A, CD80, CD81, CD82, CD83, CD86, CD8A, CD9, CD93, CD99, CDC14A, CDC14B, CDC40, CDC42, CDC42BPA, CDC42EP4, CDC42SE2, CDC73, CDCP1, CDH1, CDH13, CDH3, CDHR3, CDK14, CDK17, CDKAL1, CDKN1A, CEACAM6, CEBPB, CEBPD, CECR2, CELF2, CELSR1, CEMIP2, CEP112, CEP128, CEP290, CEP70, CERS6, CFAP54, CFD, CFDP1, CFH, CFL1, CFLAR, CHCHD2, CHCHD3, CHD1, CHD6, CHD9, CHIT1, CHKA, CHL1, CHMP4B, CHN1, CHN2, CHST11, CHSY1, CHURC1, CIB1, CIRBP, CITED2, CKLF, CKLF-CMTM1, CLASP1, CLDN1, CLDN5, CLEC11A, CLEC2B, CLEC4E, CLIC2, CLIC6, CLINT1, CLIP2, CLIP4, CLK1, CLMN, CLMP, CLNK, CLTC, CLU, CLVS1, CMIP, CMPK1, CMSS1, CMTM6, CNBP, CNIH1, CNKSR3, CNOT2, CNOT6L, CNST, CNTN4, CNTN6, COBLL1, COL14A1, COL15A1, COL18A1, COL1A1, COL1A2, COL24A1, COL25A1, COL3A1, COL4A1, COL5A1, COL5A2, COL6A3, COL8A1, COLEC11, COMMD6, COMP, COMT, COP1, COPE, CORIN, CORO1A, CORO1C, COTL1, COX14, COX4I1, COX5A, COX6A1, COX6B1, COX7A1, COX7A2, COX7A2L, COX7B, COX7C, COX8A, COXFA4, COXFA4L3, CP, CPA3, CPA4, CPE, CPM, CPNE1, CPNE4, CPNE8, CPQ, CPSF6, CRABP2, CRADD, CREB3L2, CREB5, CREM, CRIM1, CRIP1, CRIP2, CRLF2, CRLS1, CRTAM, CRY1, CRYBG1, CSDE1, CSF1, CSF1R, CSF2RA, CSGALNACT1, CSGALNACT2, CSNK1A1, CSNK1G1, CSRNP1, CSRP1, CST3, CST7, CSTA, CSTB, CTDSPL, CTHRC1, CTNNA1, CTNNAL1, CTNNB1, CTNND1, CTSB, CTSC, CTSE, CTSK, CTSS, CTSW, CTSZ, CTTNBP2NL, CUL1, CUL3, CUTA, CUX1, CX3CL1, CXADR, CXCL1, CXCL12, CXCL14, CXCL2, CXCL3, CXCL8, CXCR4, CYBA, CYBRD1, CYLD, CYP1B1, CYP2B6, CYP7B1, CYRIA, CYRIB, CYTH1, CYTH3, CYTIP, CZIB, DACH1, DAD1, DAGLB, DAPK1, DAPP1, DAZAP2, DBI, DCDC1, DCLK1, DCXR, DDAH1, DDAH2, DDR2, DDX18, DDX3X, DDX5, DDX6, DENND1B, DENND2B, DENND3, DENND4A, DENND4C, DENND5A, DEPP1, DGKB, DGKH, DGKI, DHFR, DHRS3, DIAPH2, DIDO1, DIP2A, DIP2B, DLC1, DLG2, DLGAP1, DLGAP2, DMD, DMXL2, DNAAF1, DNAAF9, DNAH5, DNAH7, DNAJA1, DNAJB1, DNAJB4, DNAJC1, DNM2, DNMBP, DNMT1, DNPEP, DNPH1, DOCK1, DOCK10, DOCK4, DOCK5, DOCK8, DOCK9, DPY19L2, DPYD, DPYSL2, DPYSL3, DRAM1, DRAP1, DSE, DSG2, DST, DSTN, DTHD1, DTNA, DTNB, DTWD2, DUOX1, DUSP1, DUSP2, DUSP23, DUSP5, DUSP6, DYNC1H1, DYNC1I1, DYNC1I2, DYNLL1, EBF1, EBF2, ECE1, ECT2L, EDF1, EDN1, EEF1A1, EEF1B2, EEF1G, EEF2, EEIG1, EEPD1, EFEMP1, EFHC1, EFNA5, EFNB2, EGFL7, EGFLAM, EGFR, EGR1, EHBP1, EHF, EID1, EIF1, EIF3E, EIF3F, EIF3J, EIF3L, EIF4A2, EIF4G3, EIF5A, ELF1, ELF2, ELF3, ELL2, ELMO1, ELN, ELOB, EMB, EMCN, EMILIN2, EML4, EMP1, EMP3, ENAH, ENO1, ENOX1, ENPP2, ENSA, ENTPD1, EPAS1, EPB41, EPB41L3, EPB41L4A, EPB42, EPC1, EPHA3, EPS15, EPS8, ERBB4, ERBIN, ERCC1, EREG, ERI2, ERRFI1, ESD, ESRRG, ESYT2, ETFA, ETS1, ETS2, ETV6, EVA1C, EVI2B, EVI5, EXOC4, EXOSC7, EXT1, EYA2, EYA4, EZH2, EZR, FABP5, FAM107A, FAM107B, FAM117B, FAM135A, FAM177B, FAM204A, FAM222B, FARP1, FARP2, FARS2, FAU, FBLN2, FBN1, FBP1, FBXL7, FBXO31, FBXO33, FBXO34, FBXW7, FCER1A, FCER1G, FCGBP, FCGR3A, FCHSD2, FCN1, FCN3, FDX1, FGD4, FGF14, FGFR2, FGR, FHIP1A, FHIT, FHL1, FHL2, FILIP1L, FIS1, FKBP1C, FKBP5, FLI1, FLNA, FMN1, FMNL2, FMNL3, FN1, FNBP1, FNBP1L, FNBP4, FNDC3A, FNDC3B, FOS, FOSB, FOSL2, FOXK2, FOXN2, FOXN3, FOXO1, FOXO3, FOXP1, FPR1, FPR2, FRMD3, FRMD4A, FRMD4B, FRMD5, FRMD6, FRZB, FSTL1, FTL, FTO, FUS, FUT8, FXYD5, FXYD6-FXYD2, FYB1, FYN, FYRD1, G0S2, GAB2, GABARAP, GADD45A, GADD45B, GALM, GALNT13, GALNT15, GALNT18, GAPVD1, GAREM1, GARRE1, GAS1, GAS2L3, GAS6, GAS7, GATA2, GATA3, GBF1, GCNT2, GDI2, GEM, GGNBP2, GGT5, GIGYF2, GIPC2, GJA4, GK, GLCCI1, GLG1, GLIPR2, GLIS3, GLO1, GLS, GLUD1, GLUL, GMFG, GNA14, GNAQ, GNAS, GNB1, GNB4, GNG11, GNG2, GNG5, GNLY, GNPTAB, GNS, GOLGA4, GOLGA8A, GOLIM4, GOLPH3, GPAT3, GPATCH8, GPBP1, GPC3, GPC5, GPCPD1, GPD2, GPHN, GPM6A, GPNMB, GPR137B, GPR65, GPRIN3, GPX1, GPX3, GPX4, GRAMD1B, GRAMD2B, GRB10, GRB2, GRIA1, GRID1, GRK3, GRK5, GSE1, GSK3B, GSN, GSTO1, GSTP1, GTF2I, GUK1, GYPC, GZMA, GZMB, GZMH, H1-10, H2AC19, H2AZ1, H2AZ2, H2BC5, H3-3A, H3-3B, H4C14, HAVCR2, HBEGF, HCFC1R1, HCK, HCST, HDGFL3, HECW2, HEG1, HELZ, HERC1, HERC4, HERPUD1, HES1, HIF1A, HINT1, HIP1, HIPK2, HIPK3, HIVEP1, HIVEP2, HLA-A, HLA-B, HLA-C, HLA-DMB, HLA-DPA1, HLA-DPB1, HLA-DQA1, HLA-DQB1, HLA-DRA, HLA-DRB1, HLA-DRB5, HLA-E, HLF, HM13, HMCN1, HMGB2, HMGN1, HMGN2, HMGN3, HMOX1, HNRNPA1L3, HNRNPA2B1, HNRNPC, HNRNPDL, HNRNPU, HOOK3, HOPX, HPCAL1, HPGD, HPSE2, HRH1, HS3ST4, HS6ST2, HSBP1, HSD17B6, HSP90AA1, HSP90AB1, HSPA1A, HSPA1B, HSPB1, HSPB2, HSPG2, HSPH1, HUWE1, HYAL2, ID1, ID2, ID3, IDS, IER2, IFI16, IFI27, IFI44L, IFI6, IFITM10, IFITM2, IFITM3, IFRD1, IGF1R, IGF2, IGF2R, IGFBP2, IGFBP4, IGFBP5, IGFBP6, IGFBP7, IGFLR1, IKZF1, IL12RB2, IL16, IL18R1, IL1B, IL1R1, IL1R2, IL1RAP, IL21R, IL2RA, IL2RG, IL32, IL3RA, IL4I1, IL4R, IL6, IL6ST, ILF3, INHBA, INMT, INPP5A, INSR, INTS6, IP6K1, IQCJ-SCHIP1, IQCN, IQGAP1, IQGAP2, IRAK2, IRAK3, IRF1, IRF2BP2, ISG15, ITCH, ITGA1, ITGA8, ITGA9, ITGAV, ITGB2, ITGB5, ITGB6, ITGBL1, ITIH5, ITK, ITM2B, ITPKC, ITPR1, ITPR2, ITPRID2, ITPRIP, ITSN2, JADE1, JADE3, JAK1, JARID2, JAZF1, JMJD1C, JPT1, JUN, JUNB, JUND, KALRN, KANK1, KANK3, KANSL1, KAT2B, KAZN, KCNAB2, KCNE4, KCNIP1, KCNJ15, KCNK1, KCNMA1, KCTD12, KDM2A, KDM2B, KDM4C, KDM6A, KDM6B, KHDRBS2, KIAA1217, KIAA1671, KIAA2012, KIF13A, KIF13B, KIF26B, KIF2A, KIT, KLF12, KLF2, KLF4, KLF6, KLF7, KLF9, KLHL2, KLHL24, KLHL29, KLHL4, KLHL6, KLRB1, KLRC4-KLRK1, KMT2E, KRT19, KRT7, KRT8, KRTCAP2, KTN1, KYNU, LAMA2, LAMA3, LAMP1, LAMTOR1, LAMTOR2, LAMTOR4, LAP3, LAPTM4A, LAPTM4B, LAPTM5, LARGE1, LARP4, LAT2, LATS2, LCN2, LCOR, LCORL, LCP2, LDB2, LDHA, LDLR, LDLRAD3, LDLRAD4, LEPR, LEPROTL1, LGALS1, LGALS3, LGALS3BP, LGMN, LHFPL3, LHFPL6, LIMCH1, LIMK2, LIPA, LITAF, LMBR1, LMBRD1, LMCD1, LMNA, LOC127814297, LONRF1, LOXL2, LPAR3, LPAR6, LPCAT3, LPIN1, LPL, LPP, LPXN, LRBA, LRCH3, LRIG1, LRMDA, LRP1B, LRRC1, LRRFIP1, LRRFIP2, LRRK1, LRRK2, LSAMP, LSM14A, LSP1, LST1, LTA4H, LTB, LTBP1, LTBP2, LTBP4, LTC4S, LUC7L2, LUM, LY6E, LY75-CD302, LYN, LYPD2, LYPD3, LYST, MACF1, MAF, MAFB, MAFF, MAGI1, MAGI2, MAL2, MALRD1, MALT1, MAML2, MAML3, MAN1A1, MANBA, MAOB, MAP1B, MAP1LC3A, MAP2, MAP2K1, MAP3K13, MAP3K6, MAP3K7CL, MAP3K8, MAP4, MAP4K3, MAP4K4, MAPK1, MAPK10, MAPK1IP1L, MAPK8, MAPKAPK2, MAPRE2, MARCHF1, MARCHF3, MARCO, MARK3, MAST4, MAX, MB21D2, MBD5, MBNL1, MBNL2, MBOAT2, MBP, MCC, MCEMP1, MCMBP, MCOLN2, MCPH1, MCTP1, MCTP2, MCU, MDK, MDM2, MDM4, MECOM, MECP2, MED13, MED13L, MED27, MED4, MEF2A, MEF2C, MEIS1, MEIS2, MEMO1, MERTK, METTL9, MFAP5, MFSD12, MFSD2A, MGAT4A, MGAT5, MGLL, MGP, MGST1, MGST2, MIB1, MICAL2, MICAL3, MICOS10-NBL1, MICOS13, MICU1, MID1, MIDN, MIGA1, MINDY2, MLKL, MMP14, MMP19, MMP2, MMP7, MMS19, MOB3A, MOB3B, MORF4L1, MORF4L2, MOSMO, MOXD1, MPHOSPH9, MRC2, MREG, MRFAP1, MRPL1, MRPL41, MRTFA, MS4A1, MS4A15, MS4A6A, MS4A8, MSI2, MSN, MSR1, MT-ATP6, MT-ATP8, MT-CO1, MT-CYB, MT-ND1, MT-ND2, MT-ND3, MT-ND4L, MT-ND5, MT-ND6, MT1E, MT1M, MT2A, MTMR12, MTSS1, MTUS1, MUC4, MXD1, MYADM, MYC, MYCBP2, MYL12A, MYL6, MYL9, MYO10, MYO1D, MYO1E, MYO1F, MYO1G, MYO5A, MYO6, MYO9A, MYO9B, MYOF, MYRF, MZT2A, N4BP1, N4BP2L2, NAALADL2, NABP1, NACA, NAIP, NALF1, NAMPT, NAP1L1, NAPA, NASP, NAV1, NAV2, NAV3, NBEA, NBPF14, NBPF19, NCK2, NCKAP1, NCKAP5, NCOA3, NCOA7, NCOR2, NDE1, NDNF, NDRG1, NDRG2, NDUFA12, NDUFA13, NDUFA3, NDUFAF2, NDUFB1, NDUFB10, NDUFB11, NDUFB2, NDUFB4, NDUFS5, NDUFV2, NEBL, NECAB1, NECTIN2, NEDD4, NEDD9, NEK11, NEK6, NEK7, NEMF, NES, NET1, NEURL1B, NF1, NFAM1, NFAT5, NFATC1, NFATC2, NFE2L2, NFIA, NFIB, NFIC, NFKB1, NFKBIA, NFKBID, NHERF2, NHS, NHSL1, NIBAN1, NICOL1, NID1, NINJ1, NIPBL, NKG7, NKTR, NLGN1, NLRC3, NLRP3, NME1-NME2, NME3, NME7, NMT1, NNMT, NOCT, NOD1, NOP10, NOP53, NOS1, NOTCH4, NPC2, NPEPPS, NPIPA1, NPIPA5, NPIPA7, NPIPB11, NPIPB3, NPIPB4, NPIPB5, NPM1, NPTN, NR3C1, NR3C2, NR4A1, NR4A2, NR4A3, NRCAM, NRG1, NRG3, NRP1, NRXN3, NSMCE1, NSMCE2, NSRP1, NT5C2, NTM, NTN1, NTN4, NTS, NUB1, NUCB2, NUDT16, NUDT3, NUMB, NUP153, NUP214, NUP98, NUPR1, NXN, OAZ1, OAZ2, OCIAD1, OCIAD2, OGA, OGN, OLR1, OPHN1, ORM1, OSBPL10, OSBPL8, OST4, OXNAD1, OXR1, OXSR1, P3H2, P4HA1, PABPC1, PACS1, PACSIN2, PAFAH1B1, PAK1, PAK2, PAK4, PALD1, PALLD, PALM2AKAP2, PALMD, PAM, PARD3B, PARD6B, PAXX, PCBP2, PCDH7, PCM1, PCMTD1, PCNX1, PCSK5, PDCD4, PDE1C, PDE3B, PDE4A, PDE4B, PDE4D, PDE4DIP, PDE7B, PDGFB, PDIA3, PDIA5, PDK3, PDK4, PDLIM1, PDLIM5, PDLIM7, PDPN, PDS5A, PDXDC1, PDZD2, PDZD8, PDZRN3, PEAK1, PEBP1, PEBP4, PECAM1, PEDS1-UBE2V1, PEG10, PELI1, PELI2, PER1, PER2, PET100, PFDN5, PFKFB3, PFN1, PHACTR1, PHACTR2, PHACTR4, PHF20, PHLDA1, PHLDB2, PHLPP1, PHPT1, PIAS1, PID1, PIGL, PIK3C2A, PIK3C2B, PIK3CA, PIK3IP1, PIK3R3, PIK3R5, PIM2, PIM3, PIP4K2A, PIP5K1B, PITPNC1, PKD2, PKM, PKP2, PLAAT3, PLAC9, PLAUR, PLCB1, PLCB4, PLCXD2, PLD1, PLD5, PLEK, PLEK2, PLEKHA2, PLEKHA5, PLEKHA6, PLEKHA7, PLEKHB2, PLEKHG2, PLEKHH2, PLEKHS1, PLIN2, PLLP, PLOD1, PLPP1, PLPP3, PLXDC2, PLXNA2, PMAIP1, PMEPA1, PMF1-BGLAP, PNKP, PNPLA8, PNRC1, PODXL, POLD4, POLR2A, POLR2J3, POLR2L, POMP, PON2, POSTN, POU2F1, PPA1, PPARD, PPARG, PPARGC1A, PPBP, PPDPF, PPFIA2, PPFIBP1, PPIA, PPIC, PPIG, PPM1D, PPP1CB, PPP1R13B, PPP1R14A, PPP1R15A, PPP1R16B, PPP1R2, PPP2R5E, PPP3CA, PPP3CC, PPP4R1, PPP4R3A, PPP6R3, PRDM2, PRDX5, PRELP, PREX2, PRH1, PRICKLE1, PRICKLE2, PRKAG2, PRKAR2B, PRKCB, PRKCE, PRKCH, PRKCZ, PRKN, PRKX, PRMT1, PRMT2, PROX1, PRR13, PRSS23, PSAP, PSD3, PSEN1, PSIP1, PSMA7, PSMD1, PSME1, PSME4, PTBP3, PTCHD4, PTEN, PTGDS, PTGIS, PTGS1, PTK2, PTK2B, PTMA, PTMS, PTP4A1, PTPN1, PTPN12, PTPN13, PTPN14, PTPN2, PTPRE, PTPRG, PTPRJ, PTPRK, PTPRS, PTPRT, PTRH1, PTS, PTTG1IP, PUM1, PUM2, PXN, PYCARD, QKI, QSOX1, R3HDM2, RAB10, RAB11FIP1, RAB13, RAB1A, RAB31, RAB7A, RAB8B, RABAC1, RABGAP1L, RAC1, RAC2, RACK1, RAD21, RAI14, RALA, RALGAPA2, RALGDS, RALY, RAMP1, RAMP2, RAN, RANBP17, RANBP2, RANBP9, RAP1A, RAP1B, RAPGEF1, RAPGEF5, RAPH1, RARRES1, RASAL2, RASD1, RASEF, RASGRF2, RASGRP1, RASSF3, RASSF4, RBFOX2, RBM19, RBM3, RBM39, RBM4, RBM47, RBM6, RBM8A, RBMS2, RBMS3, RBPJ, RBPMS, RBX1, RCAN2, RCOR1, RDX, REEP3, REL, RELB, RELN, RERE, RETN, REV3L, RFX2, RGCC, RGL3, RGPD1, RGPD8, RGS1, RGS10, RGS16, RGS2, RGS5, RHEB, RHEX, RHOA, RHOB, RHOBTB3, RHOC, RHOQ, RICTOR, RILPL2, RIMKLB, RIMS1, RIN2, RIN3, RIPOR2, RLF, RNASE1, RNASEK, RND3, RNF11, RNF111, RNF115, RNF145, RNF149, RNF19A, RNF19B, RNF213, RNGTT, RNLS, ROBO1, ROBO2, ROBO4, ROCK1, ROR1, RORA, RP1, RPF2, RPL10, RPL10A, RPL11, RPL12, RPL13, RPL13A, RPL14, RPL15, RPL17-C18orf32, RPL18, RPL18A, RPL19, RPL21, RPL22, RPL23, RPL23A, RPL24, RPL27, RPL27A, RPL28, RPL29, RPL3, RPL30, RPL31, RPL32, RPL34, RPL35, RPL35A, RPL36, RPL36A, RPL36AL, RPL37, RPL37A, RPL38, RPL39, RPL4, RPL41, RPL5, RPL6, RPL7, RPL7A, RPL8, RPL9, RPLP0, RPLP1, RPLP2, RPS10-NUDT3, RPS11, RPS12, RPS13, RPS14, RPS15, RPS15A, RPS16, RPS17, RPS18, RPS19, RPS2, RPS20, RPS21, RPS23, RPS24, RPS25, RPS26, RPS27, RPS27A, RPS27L, RPS28, RPS29, RPS3, RPS3A, RPS4X, RPS5, RPS6, RPS6KA1, RPS6KA2, RPS6KA3, RPS6KA5, RPS7, RPS8, RPS9, RPSA, RRAS2, RRBP1, RRP12, RSRC2, RSRP1, RSU1, RTL8A, RTN1, RTN4, RUBCN, RUFY3, RUNX1, RUNX1T1, RUNX2, RUNX3, S100A10, S100A11, S100A12, S100A13, S100A14, S100A2, S100A4, S100A6, S100A8, S100B, SAA1, SAA2-SAA4, SAMD12, SAMD4A, SAMHD1, SAMSN1, SARAF, SASH1, SAT1, SBF2, SCAF8, SCAND1, SCARB2, SCARF1, SCFD1, SCGB1A1, SCGB3A1, SCGB3A2, SCMH1, SCML4, SCN7A, SCPEP1, SCTR, SDC2, SDC4, SDCCAG8, SDK1, SDR16C5, SEC14L1, SEC24D, SEC31A, SEC61A1, SEC61G, SEC62, SELENOK, SELENOW, SELP, SEMA3A, SEMA3D, SEMA3G, SEMA4A, SEMA4D, SEMA5A, SEMA6A, SEMA6D, SEPTIN11, SEPTIN4, SEPTIN9, SERF2, SERINC5, SERP1, SERPINA1, SERPINB1, SERPINB5, SERPINB9, SERPINE1, SERPINF1, SERPING1, SESN1, SESTD1, SET, SF3B5, SFMBT2, SFRP2, SFRP4, SFSWAP, SFTA2, SFTPC, SGCD, SGK1, SGMS1, SGMS2, SGPL1, SGPP1, SH2B3, SH2D4A, SH3BGRL, SH3BGRL3, SH3KBP1, SH3PXD2A, SH3PXD2B, SH3RF1, SH3RF2, SH3RF3, SH3TC2, SHROOM3, SIGLEC6, SIK1, SIK2, SIK3, SIL1, SINHCAF, SIPA1L1, SIPA1L2, SIPA1L3, SIRPA, SKA2, SKAP2, SKI, SLAMF1, SLC11A1, SLC12A6, SLC16A10, SLC18A2, SLC19A2, SLC1A3, SLC20A1, SLC22A23, SLC25A25, SLC25A3, SLC25A36, SLC25A37, SLC25A6, SLC27A4, SLC2A3, SLC34A2, SLC38A1, SLC38A2, SLC38A9, SLC39A11, SLC39A8, SLC43A2, SLC49A4, SLC4A4, SLC4A7, SLC6A14, SLC6A6, SLC7A1, SLC7A2, SLC8A1, SLC9A7, SLC9A9, SLC9C1, SLCO2A1, SLCO3A1, SLIT2, SLIT3, SMAD3, SMAD6, SMAP2, SMARCA2, SMC5, SMCHD1, SMCO4, SMG6, SMIM14, SMIM22, SMIM3, SMOC2, SMURF1, SMURF2, SMYD3, SND1, SNED1, SNRK, SNRPG, SNTG2, SNX25, SNX29, SNX3, SNX9, SOCS1, SOCS2, SOCS5, SOD1, SOD2, SON, SORBS1, SORBS2, SOS1, SOS2, SOX13, SOX4, SOX5, SPAG16, SPAG9, SPARC, SPARCL1, SPATS2L, SPCS1, SPDYE5, SPEN, SPG11, SPIDR, SPINT2, SPIRE1, SPOCK1, SPOCK2, SPP1, SPRED1, SPRED2, SPRY1, SPRY2, SPSB1, SPTLC2, SQSTM1, SREBF2, SRGAP1, SRGAP2, SRGAP2B, SRGAP2C, SRGN, SRP14, SRRM2, SRSF2, SRSF5, SRSF7, SS18, SSBP2, SSBP3, SSH2, SSR1, SSR4, ST3GAL6, ST6GAL1, ST6GALNAC3, ST8SIA4, STAG1, STAG2, STAM, STARD13, STAT3, STAT4, STEAP1B, STIM1, STIM2, STK10, STK17A, STK17B, STK24, STK33, STK38L, STK39, STK4, STMN1, STOM, STRADA, STRN3, STT3B, STX3, STX5, STX8, STXBP2, SUB1, SUGCT, SULF1, SUN2, SUPT4H1, SUPT6H, SUSD2, SUSD6, SV2C, SVEP1, SVIL, SWAP70, SYAP1, SYN3, SYNE1, SYNE2, SYNGR2, SYNJ2, SYNPO, SYNPO2, SYT8, SYTL3, TACC1, TACC2, TACSTD2, TAF12, TAGLN2, TANC1, TANC2, TANK, TAOK3, TAPBP, TASOR2, TAX1BP1, TAX1BP3, TBC1D1, TBC1D12, TBC1D22A, TBC1D4, TBC1D5, TBC1D9, TBL1XR1, TBX1, TBXAS1, TCEA1, TCF12, TCF4, TCF7L1, TCF7L2, TCIM, TCOF1, TEAD1, TENM3, TENM4, TENT4B, TET2, TET3, TEX14, TFCP2L1, TFPI, TG, TGFB2, TGFBI, TGFBR3, TGIF1, THADA, THBS1, THBS2, THEMIS, THRAP3, THSD4, THY1, TIAM1, TIGIT, TIMP1, TIMP2, TIMP3, TIPARP, TJP1, TKT, TLE1, TLE4, TLK2, TLL1, TLN1, TM4SF1, TM7SF3, TMBIM6, TMC5, TMCC3, TMEM123, TMEM131L, TMEM132C, TMEM14C, TMEM163, TMEM164, TMEM165, TMEM176B, TMEM204, TMEM219, TMEM263, TMEM45A, TMEM50A, TMEM59, TMOD3, TMPRSS2, TMPRSS4, TMSB10, TMSB4X, TMT1A, TNFAIP3, TNFAIP8, TNFRSF18, TNFRSF1B, TNFRSF21, TNFRSF4, TNFSF13B, TNKS2, TNRC6A, TNRC6B, TOMM7, TOP1, TOX4, TPD52L1, TPI1, TPM1, TPM3, TPM4, TPPP3, TPRA1, TPSAB1, TPST1, TPST2, TPT1, TRA2B, TRABD, TRAF1, TRAF3, TRAK1, TRAM1, TRAPPC10, TREM1, TREM2, TRERF1, TRIB1, TRIM2, TRIM5, TRIO, TRIP12, TRIR, TRMT112, TRPC4AP, TRPC6, TSC22D1, TSC22D3, TSHZ2, TSPAN12, TSPAN3, TSPAN9, TSPO, TTBK2, TTC17, TTC28, TTC3, TTC39B, TTC39C, TUBA1A, TUBB, TUBB6, TULP2, TULP4, TUT7, TVP23C-CDRT4, TXN, TXNDC5, TXNIP, TXNRD1, TYROBP, UAP1, UBA2, UBA52, UBAC2, UBAP1, UBASH3B, UBC, UBE2B, UBE2D2, UBE2E2, UBE2E3, UBE2H, UBE2K, UBE2R2, UBE3D, UBE4B, UBL3, UBL5, UBR2, UBR3, UBR4, UBR5, UBXN1, UCP2, UGCG, UHRF2, UIMC1, UMAD1, UNC5C, UPF2, UQCC2, UQCRB, UQCRC1, UQCRH, URB1, USP12, USP13, USP15, USP2, USP32, USP36, USP4, USP47, USP53, USP54, USP8, USP9X, UST, UTRN, UTY, UVRAG, VAMP5, VAMP8, VAPA, VAV1, VAV2, VAV3, VCAN, VCL, VCP, VDR, VIM, VMP1, VPREB3, VPS13A, VPS13B, VPS28, VPS29, VPS54, VSIG10, VSIR, VSTM2L, VTI1A, WAC, WARS1, WASHC2C, WDFY3, WDR33, WDR74, WDTC1, WEE1, WFDC2, WIF1, WIPF2, WNK1, WNT2B, WSB1, WWC2, WWOX, WWTR1, XPO6, XPR1, XRCC5, XYLT1, YAF2, YAP1, YBX1, YPEL5, YWHAB, YWHAE, YWHAH, YWHAQ, YWHAZ, YY1, ZBTB16, ZBTB20, ZBTB43, ZC3H11A, ZC3H12A, ZC3HAV1, ZDHHC14, ZDHHC20, ZEB1, ZEB2, ZFAND3, ZFAND5, ZFAND6, ZFP36, ZFP36L1, ZFP36L2, ZFPM2, ZFX, ZHX2, ZMAT3, ZMYM2, ZMYM5, ZMYND8, ZNF274, ZNF292, ZNF331, ZNF33A, ZNF385D, ZNF428, ZNF521, ZNF586, ZNF609, ZNF706, ZNF710, ZNF808, ZNF83, ZSWIM4, ZSWIM6
Column: aba1983_Data_S8.txt--gene
Caption: aba1983_Data_S8.txt

Paper: PMC7439502 (part 2 of 4)
